Paper: PMC10797290 (part 1 of 2)
Source: Rummagene, which extracts columns of genes from supplementary tables. Genes are given as human symbols even where the study used another organism, and not in the table's order.

Column: thnov14p1065s2.xlsx-Table_S1-Unnamed_3
Genes (13): CD22, CD3E, CHGB, COL1A1, ESM1, FCER1G, GZMB, HLA-DQB1, KLK2, KRT17, MZB1, NOTCH3, PECAM1

Column: thnov14p1065s2.xlsx-Table_S1-Unnamed_4
Genes (14): CD79A, CD8A, FBLN1, GATA2, HLA-DRB1, IL7R, KLK3, KLRD1, KRT15, PDGFRB, SELE, SELL, SYP, ZBP1

Column: thnov14p1065s2.xlsx-Table_S1-Unnamed_5
Genes (13): APOE, CD19, CD200, CD4, CD8B, COL6A3, COXFA4L2, ENO2, IL2RA, JCHAIN, KRT13, TMPRSS2, TPSB2

Column: thnov14p1065s2.xlsx-Table_S2-1-Unnamed_2
Genes (11): ACAA2, APC, BRINP1, CALCA, DDC, GPRIN1, PCSK1, SYP, TFF3, UNC13A, ZMAT4

Column: thnov14p1065s2.xlsx-Table_S2-1-Unnamed_3
Genes (9): ADAM22, ARMC5, CHGA, GSTM3, RAB3C, RXFP1, SCG3, SEM1, TMEM63C

Column: thnov14p1065s2.xlsx-Table_S2-1-Unnamed_4
Genes (10): ADAMTS14, ATRX, CAMK2N2, CHGB, CTAG1A, GNAO1, GRP, NIM1K, SEZ6L, SNAP25

Column: thnov14p1065s2.xlsx-Table_S2-1-Unnamed_5
Genes (11): ADAMTS18, ADGB, CALCA, CCK, CCND1, CDC45, CHRNB2, KCNB2, KCNJ6, MYT1, RNF182

Column: thnov14p1065s2.xlsx-Table_S2-1-Unnamed_6
Genes (9): ADCYAP1, BSN, CDKN1A, CXXC4, GRP, KCND2, LRTM2, PCSK1N, WNT11

Column: thnov14p1065s2.xlsx-Table_S2-1-Unnamed_7
Genes (11): ACTL6B, ADORA1, ASXL3, CACNA1E, CARMIL3, CDKN1B, ENO2, INA, JAKMIP2, SEC11C, TMEM151A

Column: thnov14p1065s2.xlsx-Table_S2-1-Unnamed_8
Genes (11): ADRA2C, CDKN2B, CRMP1, DAPL1, KCNH2, MAP10, NPY, PROX1, RUNDC3A, SCG2, SPAG17

Column: thnov14p1065s2.xlsx-Table_S2-1-Unnamed_9
Genes (11): AGAP2, ASF1B, BAALC, CACNA2D4, CDKN2C, CHRNB2, CPLX2, NRSN1, PTHLH, TPH1, USP27X

Column: thnov14p1065s2.xlsx-Table_S2-1-Unnamed_10
Genes (11): AGBL4, AP3B2, C12orf56, CDH2, CDK5R2, DAXX, GRPR, HCN2, PCSK1, RAB3A, TPPP3

Column: thnov14p1065s2.xlsx-Table_S2-1-Unnamed_11
Genes (11): B3GAT1, CPE, CRYBG2, DCX, DLST, HTR1A, PROX1, SCAMP5, SYP, TRIM55, UNC13A

Column: thnov14p1065s2.xlsx-Table_S2-1-Unnamed_12
Genes (11): AK7, ARHGAP11B, ASCL1, CHRD, DNMT3A, HTR1B, KCNH6, RGS7, SVOP, SYT5, TIMM29

Column: thnov14p1065s2.xlsx-Table_S2-1-Unnamed_13
Genes (11): AMDHD1, CHGB, DSCAML1, EPAS1, FBXO43, SCG3, SCG5, SH3GL2, SSTR1, TMPRSS3, ZMYM3

Column: thnov14p1065s2.xlsx-Table_S2-1-Unnamed_14
Genes (10): ANKRD36, APLP1, FH, KLHL14, SEC11C, SEMA3A, SSTR2, TMEM176A, TSHZ2, UNC79

Column: thnov14p1065s2.xlsx-Table_S2-1-Unnamed_15
Genes (10): ANP32E, CHGA, GCGR, IGFBP5, INSRR, NELL1, PLXNA2, RIBC2, SEZ6, SSTR3

Column: thnov14p1065s2.xlsx-Table_S2-1-Unnamed_16
Genes (10): AP3B2, E2F2, GNAS, KCNH6, NRCAM, PPP1R1A, RIMBP2, SSTR4, ST8SIA3, TMEM176B

Column: thnov14p1065s2.xlsx-Table_S2-1-Unnamed_17
Genes (11): APLP1, BEX1, C14orf132, CPEB1, HACL2, KCNJ11, SCG5, SSTR5, SVOP, SYT1, SYT13

Column: thnov14p1065s2.xlsx-Table_S2-1-Unnamed_18
Genes (10): ARHGAP11B, CHGB, CPLX2, INSM1, JAKMIP2, KIF1B, KLK12, PRDM8, SLC31A2, SYT11

Column: thnov14p1065s2.xlsx-Table_S2-1-Unnamed_19
Genes (8): ADGRL3, ASAP1, ASPHD1, CA10, CCKAR, CPLX2, LMNA, PHGR1

Column: thnov14p1065s2.xlsx-Table_S2-1-Unnamed_20
Genes (10): AGBL4, ASTN1, CCKBR, CELF3, CFAP61, CNTN5, MAFA, PKIB, SEZ6, SMARCA4

Column: thnov14p1065s2.xlsx-Table_S2-1-Unnamed_21
Genes (10): ADGRL1, ASXL3, BSN, CBLN2, DNAJC12, FGF9, MAX, MYT1, NPY1R, SRRM3

Column: thnov14p1065s2.xlsx-Table_S2-1-Unnamed_22
Genes (10): ASPM, ATAD5, BEX1, EPHA7, H3-4, JAKMIP1, MDH2, NICOL1, NPY2R, TAGLN3

Column: thnov14p1065s2.xlsx-Table_S2-1-Unnamed_23
Genes (8): ANLN, ATP1A3, CHRNA3, MEN1, NPY4R, PRSS16, PRTFDC1, TMEM121B

Column: thnov14p1065s2.xlsx-Table_S2-1-Unnamed_24
Genes (9): AMER3, CAND2, CDKN2A, CHGB, GALK1, NF1, NPY5R, QPCT, TENM3

Column: thnov14p1065s2.xlsx-Table_S2-1-Unnamed_25
Genes (10): BEGAIN, BEX1, FGF9, GRP, MAGEA3, OPRD1, PRKAR1A, TACC3, VGF, VIPR1

Column: thnov14p1065s2.xlsx-Table_S2-1-Unnamed_26
Genes (10): ADCYAP1, BEND5, MYL6B, PHF21B, PLP2, RET, SLC2A6, TAGLN3, TOX, VIPR2

Column: thnov14p1065s2.xlsx-Table_S2-1-Unnamed_27
Genes (10): BASP1, BIRC5, LHX2, LPA, PSD, PTH1R, REEP2, SDHA, TFR2, TOP2A

Column: thnov14p1065s2.xlsx-Table_S2-1-Unnamed_28
Genes (10): BEX1, BRSK1, C14orf132, KIF19, NETO2, PAPPA2, QDPR, SDHAF2, SRRM4, VEGFA

Column: thnov14p1065s2.xlsx-Table_S2-1-Unnamed_29
Genes (8): ABHD8, BSN, LCT, LRTM2, NRXN1, SDHB, STMN3, UCHL1

Column: thnov14p1065s2.xlsx-Table_S2-1-Unnamed_30
Genes (9): BEX2, BSN, GPRIN1, MAOB, RDM1, RGS7, SDHC, SKIDA1, TIMM29

Column: thnov14p1065s2.xlsx-Table_S2-1-Unnamed_31
Genes (9): CACNA1A, CHAF1B, CHGB, CLDN9, RGPD2, SCRT1, SDHD, SPX, SVOP

Column: thnov14p1065s2.xlsx-Table_S2-1-Unnamed_32
Genes (9): AGBL4, C12orf42, DPP9, ILF3, NLGN4X, PEG10, RIMBP2, SLC25A11, UCP2

Column: thnov14p1065s2.xlsx-Table_S2-1-Unnamed_33
Genes (9): BEND5, C12orf56, DISP3, HJURP, MANEAL, RAB3C, RBP5, TMEM127, ZACN

Column: thnov14p1065s2.xlsx-Table_S2-1-Unnamed_34
Genes (8): FBXL16, HSD17B3, KCNC3, KIF20A, PROSER3, SCG2, SCGN, TSC1

Column: thnov14p1065s2.xlsx-Table_S2-1-Unnamed_35
Genes (9): BRME1, IZUMO4, NEK2, SCG3, SPC25, SRRM4, SV2A, SYT4, TSC2

Column: thnov14p1065s2.xlsx-Table_S2-1-Unnamed_36
Genes (9): CIMIP2C, COLGALT1, CRYBA2, HES6, PAGE2B, RIPPLY3, SRRM3, SYP, VHL

Column: thnov14p1065s2.xlsx-Table_S2-1-Unnamed_37
Genes (9): ABCC8, ENO2, GALNT13, NRIP3, RIMS2, SLC38A11, SSBP4, YY1, ZGRF1

Column: thnov14p1065s2.xlsx-Table_S2-1-Unnamed_38
Genes (8): C6orf118, CEP55, DISP2, MAST1, NCAM1, NPY, SPOCK1, UBE2S

Column: thnov14p1065s2.xlsx-Table_S2-1-Unnamed_39
Genes (7): AFP, GABRA3, GOLGA7B, KCNK3, OGDHL, SHOX2, SLITRK6

Column: thnov14p1065s2.xlsx-Table_S2-1-Unnamed_40
Genes (8): CRABP1, DNMT1, FGF14, KIAA0408, NEK2, PRELP, PTCHD4, SCN8A

Column: thnov14p1065s2.xlsx-Table_S2-1-Unnamed_41
Genes (8): CCNF, HOXC10, KCNC1, MLLT11, MTCL3, PNMA5, SCGN, ST18

Column: thnov14p1065s2.xlsx-Table_S2-1-Unnamed_42
Genes (8): ARHGEF39, E2F7, MMP24, MS4A8, NKX2-1, PRIM1, PTPRT, SYT13

Column: thnov14p1065s2.xlsx-Table_S2-1-Unnamed_43
Genes (8): C9orf40, CATSPERE, DISP2, ERC2, KIF1A, SLC18A1, SMPD3, SYN1

Column: thnov14p1065s2.xlsx-Table_S2-1-Unnamed_44
Genes (8): ADGRL1, BSN, CA10, GMIP, HEPACAM2, KCNQ5, MAP9, RIMS2

Column: thnov14p1065s2.xlsx-Table_S2-1-Unnamed_45
Genes (7): CA8, DLGAP3, DPYSL3, DUOXA1, NOL4, PLK1, SEZ6L2

Column: thnov14p1065s2.xlsx-Table_S2-1-Unnamed_46
Genes (7): ADAM22, ASPHD1, ATP6V0D2, CA9, CLSPN, NTN3, TUBB2B

Column: thnov14p1065s2.xlsx-Table_S2-1-Unnamed_47
Genes (8): CACNA1A, CPT1C, SCAMP5, SLC36A4, SSC5D, SYP, TMEM145, TMEM63C

Column: thnov14p1065s2.xlsx-Table_S2-1-Unnamed_48
Genes (8): ADAM7, CAMP, CGA, GPR153, MORN3, STMN3, SYT13, TMEM151A

Column: thnov14p1065s2.xlsx-Table_S2-1-Unnamed_49
Genes (8): CDYL2, HMMR, KIF5A, KNL1, STMN2, STMN3, SYN1, TMEM198

Column: thnov14p1065s2.xlsx-Table_S2-1-Unnamed_50
Genes (7): CCDC150, CELF4, FXYD6, NRM, OGDHL, SLC6A17, SPDEF

Column: thnov14p1065s2.xlsx-Table_S2-1-Unnamed_51
Genes (8): DPYSL5, DUSP26, LCORL, MS4A8, ODAD3, SGCE, SULT4A1, TFAP2C

Column: thnov14p1065s2.xlsx-Table_S2-1-Unnamed_52
Genes (8): B3GNT8, C9orf40, CFAP45, CNTNAP2, EXO1, RBM38, TMEM61, XKR7

Column: thnov14p1065s2.xlsx-Table_S2-1-Unnamed_53
Genes (8): CA9, CDC7, CELF3, MB, NMNAT2, SCN3A, SNAP25, TNFRSF13C

Column: thnov14p1065s2.xlsx-Table_S2-1-Unnamed_54
Genes (7): ABLIM2, ACP3, CDCA2, E2F2, PROX1, SLC26A9, TNFRSF25

Column: thnov14p1065s2.xlsx-Table_S2-1-Unnamed_55
Genes (8): ANLN, C8orf34, CDKN2A, CHD7, DDC, KCNC1, SCG2, SST

Column: thnov14p1065s2.xlsx-Table_S2-1-Unnamed_56
Genes (8): BRSK2, CDKN2C, HOXB3, KCNJ6, PCSK1, PLA2G2A, SENP1, UNC80

Column: thnov14p1065s2.xlsx-Table_S2-1-Unnamed_57
Genes (8): ASPHD1, CELSR3, E2F3, GPR158, KCNB2, LIPH, LY6H, SCG2

Column: thnov14p1065s2.xlsx-Table_S2-1-Unnamed_58
Genes (7): ABCC8, CDK5R2, CEP78, KCNK3, KIF4A, NAV2, SCG3

Column: thnov14p1065s2.xlsx-Table_S2-1-Unnamed_59
Genes (8): CGA, CNPY4, GULP1, HOXB2, NFASC, NOVA1, SEZ6L2, TLCD3B

Column: thnov14p1065s2.xlsx-Table_S2-1-Unnamed_60
Genes (7): CHRNA3, CWH43, FIBCD1, FXYD6, PGBD5, PRR11, TMEM198

Column: thnov14p1065s2.xlsx-Table_S2-1-Unnamed_61
Genes (8): ADAMTS18, AMTN, CHRNB2, HOXD11, KCNK3, PGBD5, STX1A, SYT13

Column: thnov14p1065s2.xlsx-Table_S2-1-Unnamed_62
Genes (8): ACTL6B, CDC25C, CHST8, CRTAC1, ELAVL4, GNG4, PAX9, RAB3C

Column: thnov14p1065s2.xlsx-Table_S2-1-Unnamed_63
Genes (8): ADGRB1, CIB2, FOXA2, FYN, NFASC, SRRM3, STC2, UBE2C

Column: thnov14p1065s2.xlsx-Table_S2-1-Unnamed_64
Genes (8): B3GAT1, CHAF1B, CPT1C, HOXD10, MAP1B, PCSK1N, RAB27B, SLC35D3

Column: thnov14p1065s2.xlsx-Table_S2-1-Unnamed_65
Genes (8): CCNE2, CRABP1, CXCL11, E2F8, ESPN, SEZ6, SLC25A5, VWA5B1

Column: thnov14p1065s2.xlsx-Table_S2-1-Unnamed_66
Genes (8): ASPM, CRIP1, CRISP3, DNAJB13, FGF12, KCNK3, NLRP1, PLP2

Column: thnov14p1065s2.xlsx-Table_S2-1-Unnamed_67
Genes (7): CSPG4, E2F8, GABBR2, PKHD1, RFX2, RUNDC3A, UNC80

Column: thnov14p1065s2.xlsx-Table_S2-1-Unnamed_68
Genes (7): CADPS, CHGA, CTHRC1, DPP4, MAST1, SNAP91, SRRM4

Column: thnov14p1065s2.xlsx-Table_S2-1-Unnamed_69
Genes (7): ADCY2, APBB1, DCLK1, GDAP1, GNAZ, MAST1, TLCD3B

Column: thnov14p1065s2.xlsx-Table_S2-1-Unnamed_70
Genes (7): C1orf226, DENND2A, KCNC1, NOL4, PRC1, SIGLEC5, SSRP1

Column: thnov14p1065s2.xlsx-Table_S2-1-Unnamed_71
Genes (6): BEX1, CAMK1D, CDKN2C, CFAP184, DLL3, MGAT5B

Column: thnov14p1065s2.xlsx-Table_S2-1-Unnamed_72
Genes (7): CCDC74A, DLX4, KIF2C, MGST1, PLEKHG4B, STX1A, TLCD3B

Column: thnov14p1065s2.xlsx-Table_S2-1-Unnamed_73
Genes (7): ACTL6B, DMBX1, DNASE2B, DSCC1, NSG2, PCNA, SYT4

Column: thnov14p1065s2.xlsx-Table_S2-1-Unnamed_74
Genes (6): CAMK1D, CRMP1, DNAI1, GRM4, PHF19, TSPAN8

Column: thnov14p1065s2.xlsx-Table_S2-1-Unnamed_75
Genes (7): AGR2, DNAI2, NAV1, PSIP1, PSRC1, PTPRN2, UNC13A

Column: thnov14p1065s2.xlsx-Table_S2-1-Unnamed_76
Genes (7): CHGB, DNAJC12, EZH2, MYBL2, RAB6C, TMEM145, TMEM74

Column: thnov14p1065s2.xlsx-Table_S2-1-Unnamed_77
Genes (7): DEPDC1B, DNAJC6, EDA, FSTL4, PRELID2, SNAP25, TUBA1B

Column: thnov14p1065s2.xlsx-Table_S2-1-Unnamed_78
Genes (7): DNAJC9, GPRIN1, MAST1, PAQR4, SCAMP5, SCG3, TTR

Column: thnov14p1065s2.xlsx-Table_S2-1-Unnamed_79
Genes (7): ACTL6B, AMER3, CDH7, DOK6, ERC2, HCN3, XKR7

Column: thnov14p1065s2.xlsx-Table_S2-1-Unnamed_80
Genes (6): AP3B2, AURKB, CAMK2N2, DPYSL2, KIF4B, PLEKHS1

Column: thnov14p1065s2.xlsx-Table_S2-1-Unnamed_81
Genes (7): CHRNB2, DPYSL3, DPYSL5, HS3ST6, PCBP3, TFF1, TIMELESS

Column: thnov14p1065s2.xlsx-Table_S2-1-Unnamed_82
Genes (7): CADPS, DPYSL5, EEF1A2, MYBPC1, TMEM63C, TROAP, UNC79

Column: thnov14p1065s2.xlsx-Table_S2-1-Unnamed_83
Genes (6): BIRC5, DSCAML1, KIF1A, LMNB1, PSCA, TACC3

Column: thnov14p1065s2.xlsx-Table_S2-1-Unnamed_84
Genes (7): CDKAL1, DTX1, GOLGA7B, KIF11, KLK11, RAB3C, RTN2

Column: thnov14p1065s2.xlsx-Table_S2-1-Unnamed_85
Genes (6): ATP1A3, CDCA8, E2F2, GNAO1, HGD, KCNH2

Column: thnov14p1065s2.xlsx-Table_S2-1-Unnamed_86
Genes (7): EFNB1, ELAVL4, OTUD7A, SNCAIP, SPTSSB, TMPRSS6, WDR18

Column: thnov14p1065s2.xlsx-Table_S2-1-Unnamed_87
Genes (6): AMER3, CKS1B, EFNB3, GPRIN1, HS3ST4, MYBL2

Column: thnov14p1065s2.xlsx-Table_S2-1-Unnamed_88
Genes (7): AGR3, CCDC28B, EID2B, MKI67, OGDHL, RNASEH2A, TMEM145

Column: thnov14p1065s2.xlsx-Table_S2-1-Unnamed_89
Genes (6): ARHGEF2, B3GALT5, DDC, ELF4, PHKG1, STX1A

Column: thnov14p1065s2.xlsx-Table_S2-1-Unnamed_90
Genes (6): APLP1, ELMO1, FRMPD2, MYCN, SAFB, SLC4A11

Column: thnov14p1065s2.xlsx-Table_S2-1-Unnamed_91
Genes (7): ABLIM2, ANXA3, BEND5, ESPL1, LY6H, PATL1, TPX2

Column: thnov14p1065s2.xlsx-Table_S2-1-Unnamed_92
Genes (6): AMER3, CAMK1D, CD177, DNAJC6, NRM, PCSK1

Column: thnov14p1065s2.xlsx-Table_S2-1-Unnamed_93
Genes (6): ADD2, AURKA, B3GNT3, CELF4, FAM161A, SCGB1D2

Column: thnov14p1065s2.xlsx-Table_S2-1-Unnamed_94
Genes (6): CDH17, EPHB2, EVA1A, KCNK10, KPNA2, PSRC1

Column: thnov14p1065s2.xlsx-Table_S2-1-Unnamed_95
Genes (7): AMH, CHADL, CHD5, FAM184A, INA, KLHL26, SLCO3A1

Column: thnov14p1065s2.xlsx-Table_S2-1-Unnamed_96
Genes (7): CAMK2N2, H4C1, ITGB3BP, NRSN1, SLC17A4, ST6GAL2, TENT5A

Column: thnov14p1065s2.xlsx-Table_S2-1-Unnamed_97
Genes (6): CENPF, CHRM4, FANCA, H2AC18, LIG1, NSG1

Column: thnov14p1065s2.xlsx-Table_S2-1-Unnamed_98
Genes (7): CCDC28B, CPNE9, EEIG1, FBXO43, MSX2, NFASC, TFAP4

Column: thnov14p1065s2.xlsx-Table_S2-1-Unnamed_99
Genes (7): DPYSL4, ESPL1, FHAD1, HNRNPM, LINGO1, NKX2-2, OSCAR

Column: thnov14p1065s2.xlsx-Table_S2-1-Unnamed_100
Genes (7): ANKRD22, CPT1C, FOXD2, KIF23, PHYHIPL, PPM1E, SYP

Column: thnov14p1065s2.xlsx-Table_S2-1-Unnamed_101
Genes (7): BRME1, DAND5, FOXN4, NOS1AP, NPPB, PDZD4, UGT2B15

Column: thnov14p1065s2.xlsx-Table_S2-1-Unnamed_102
Genes (7): ACYP1, ARK2C, FRMD3, MACROD2, TK1, TLCD3B, TMPRSS11E

Column: thnov14p1065s2.xlsx-Table_S2-1-Unnamed_103
Genes (7): BCAS1, CA10, CASP2, FRMD5, KIF6, SLC18A1, STXBP1

Column: thnov14p1065s2.xlsx-Table_S2-1-Unnamed_104
Genes (7): CLSTN2, FYN, GINS1, HAUS8, PTPRN2, SULT1A4, USH1C

Column: thnov14p1065s2.xlsx-Table_S2-1-Unnamed_105
Genes (7): ADAM23, ASCL1, DNER, GABBR2, KCNJ3, KPNA2, RUNDC3A

Column: thnov14p1065s2.xlsx-Table_S2-1-Unnamed_106
Genes (7): CADPS, COL2A1, ELAVL3, FSD1, GALNT14, PTTG2, TUBB3

Column: thnov14p1065s2.xlsx-Table_S2-1-Unnamed_107
Genes (6): GFI1, INSRR, ODAM, PCDH8, SCN3B, TOP2A

Column: thnov14p1065s2.xlsx-Table_S2-1-Unnamed_108
Genes (6): GGH, HCN2, MCM6, NOL4, NPC1L1, RRM2

Column: thnov14p1065s2.xlsx-Table_S2-1-Unnamed_109
Genes (6): GJC1, KCNN4, MCM2, NFASC, SHCBP1, SLC6A17

Column: thnov14p1065s2.xlsx-Table_S2-1-Unnamed_110
Genes (6): CCNF, CNTN4, FBXO43, GOLGA7B, LHFPL4, MCM3

Column: thnov14p1065s2.xlsx-Table_S2-1-Unnamed_111
Genes (5): ABHD8, GPC2, PHF21B, RRM2, TIMELESS

Column: thnov14p1065s2.xlsx-Table_S2-1-Unnamed_112
Genes (6): ADAMTS14, CDC34, DNER, GPR153, KCTD16, TPH1

Column: thnov14p1065s2.xlsx-Table_S2-1-Unnamed_113
Genes (6): CARMIL2, DENND2A, GPRIN1, HCN2, KNTC1, UNC80

Column: thnov14p1065s2.xlsx-Table_S2-1-Unnamed_114
Genes (5): CCDC150, FAXDC2, GRIN2D, L1CAM, RB1

Column: thnov14p1065s2.xlsx-Table_S2-1-Unnamed_115
Genes (6): CCND1, GRM8, KIT, PPIA, RPS6KL1, ZFHX2

Column: thnov14p1065s2.xlsx-Table_S2-1-Unnamed_116
Genes (6): ENHO, GDAP1, GRP, OSBPL6, SLC38A1, TUBA1C

Column: thnov14p1065s2.xlsx-Table_S2-1-Unnamed_117
Genes (5): BSN, DONSON, FABP6, HCN4, MTCL3

Column: thnov14p1065s2.xlsx-Table_S2-1-Unnamed_118
Genes (6): CDC7, CDKN2A, HES6, INSL5, MAGED4B, TMEM121

Column: thnov14p1065s2.xlsx-Table_S2-1-Unnamed_119
Genes (6): DTX1, FRMD5, HJURP, HMGN3, KCNB1, RNF150

Column: thnov14p1065s2.xlsx-Table_S2-1-Unnamed_120
Genes (6): CAND2, HOXB4, SCGN, SIDT2, TEKT2, ULBP1

Column: thnov14p1065s2.xlsx-Table_S2-1-Unnamed_121
Genes (6): CARMIL3, HOXD3, KCNJ6, NPPB, POLRMT, SPRING1

Column: thnov14p1065s2.xlsx-Table_S2-1-Unnamed_122
Genes (6): ARK2C, GDAP1, HPSE, PDGFA, PIR, TMEM178B

Column: thnov14p1065s2.xlsx-Table_S2-1-Unnamed_124
Genes (6): HOXC9, IGFBPL1, KLF9, KLHL14, SOBP, YAP1

Column: thnov14p1065s2.xlsx-Table_S2-1-Unnamed_125
Genes (6): CERK, CSNK1G2, HEXIM1, INA, LTBR, PAX5

Column: thnov14p1065s2.xlsx-Table_S2-1-Unnamed_126
Genes (5): AJUBA, CDT1, JAKMIP2, PPP2R2C, PRR11

Column: thnov14p1065s2.xlsx-Table_S2-1-Unnamed_127
Genes (6): KCNH6, MLLT11, MPZL2, RET, TRIR, ZCCHC24

Column: thnov14p1065s2.xlsx-Table_S2-1-Unnamed_128
Genes (6): ARHGEF5, CENPA, CTNNA2, GRP, KCNH7, LIMA1

Column: thnov14p1065s2.xlsx-Table_S2-1-Unnamed_129
Genes (6): ADI1, ALDH6A1, CACTIN, KCNMB2, NEURL1, PTPRN2

Column: thnov14p1065s2.xlsx-Table_S2-1-Unnamed_130
Genes (5): ARHGAP11A, GALNT7, INSM1, KIAA0319, WDR43

Column: thnov14p1065s2.xlsx-Table_S2-1-Unnamed_131
Genes (5): CCNB2, CDC42BPB, KIAA0408, MLEC, RNF43

Column: thnov14p1065s2.xlsx-Table_S2-1-Unnamed_132
Genes (6): CKAP2L, NEXMIF, PNPLA4, SF3A2, SLIT1, TPD52L1

Column: thnov14p1065s2.xlsx-Table_S2-1-Unnamed_133
Genes (6): CRYBA2, DHRS3, ETNK2, FANCC, KIF19, SP1

Column: thnov14p1065s2.xlsx-Table_S2-1-Unnamed_134
Genes (6): DTX1, GALNT7, ILF3, KIT, PLK1, TMEM192

Column: thnov14p1065s2.xlsx-Table_S2-1-Unnamed_136
Genes (5): FHOD3, KPNA2, LGALSL, OPRD1, SYPL1

Column: thnov14p1065s2.xlsx-Table_S2-1-Unnamed_137
Genes (6): LAMB1, NFIX, SAMD1, SERINC5, SPATA46, SPC24

Column: thnov14p1065s2.xlsx-Table_S2-1-Unnamed_138
Genes (6): C2CD4C, EML6, GNPNAT1, LEFTY1, SERP1, SYT5

Column: thnov14p1065s2.xlsx-Table_S2-1-Unnamed_139
Genes (5): ENTPD7, KCNC3, LMO3, SH2D4A, WDR76

Column: thnov14p1065s2.xlsx-Table_S2-1-Unnamed_140
Genes (6): C21orf58, CBLN2, CYB561, ERLIN2, LPL, RNF126

Column: thnov14p1065s2.xlsx-Table_S2-1-Unnamed_141
Genes (6): ADAMTSL1, CKAP2L, FAM163B, GCLM, LRRC8C, TUT7

Column: thnov14p1065s2.xlsx-Table_S2-1-Unnamed_142
Genes (5): ACADSB, GRHL2, KCNB2, LRTM2, NOS1AP

Column: thnov14p1065s2.xlsx-Table_S2-1-Unnamed_143
Genes (5): APLP2, ELL2, LZTS1, NUF2, TPPP3

Column: thnov14p1065s2.xlsx-Table_S2-1-Unnamed_144
Genes (6): MAP1A, NOTCH2, SKP2, SLC12A5, STMN1, THRB

Column: thnov14p1065s2.xlsx-Table_S2-1-Unnamed_145
Genes (6): DTL, ELAVL3, MAPRE2, PLEKHS1, TSEN54, WWP1

Column: thnov14p1065s2.xlsx-Table_S2-1-Unnamed_146
Genes (6): BUB1, GPR173, MAST1, NHSL3, SMO, ZIC2

Column: thnov14p1065s2.xlsx-Table_S2-1-Unnamed_147
Genes (6): ASTN1, HCN4, MAT1A, RAB27B, SNCB, TMPRSS2

Column: thnov14p1065s2.xlsx-Table_S2-1-Unnamed_148
Genes (6): DNAJC6, ESM1, MCAM, METAP1D, SH3GL2, ZNF350

Column: thnov14p1065s2.xlsx-Table_S2-1-Unnamed_149
Genes (5): GLUD2, HES6, MEST, SPTBN4, TRIB1

Column: thnov14p1065s2.xlsx-Table_S2-1-Unnamed_150
Genes (5): ARHGEF18, ASXL3, CIB1, LMO3, MST1R

Column: thnov14p1065s2.xlsx-Table_S2-1-Unnamed_151
Genes (5): AMD1, FOXM1, KSR2, MUC1, PDZD4
